Paper: PMC8907834
Gene lists read by software from the paper's tables and supplementary files (Rummagene). Names were converted to human gene symbols, whatever the organism studied; row order is not kept.

Column: Table_3.XLSX-Sheet1-node1
Caption: Click here for additional data file
Genes (13): APOA1, ARHGAP24, ATP2A2, AZIN1, CCND1, CORIN, FMOD, IGFBP5, JAK2, MYH6, NPPA, PIK3R1, SNCA

Column: Table_3.XLSX-Sheet1-node2
Caption: Click here for additional data file
Genes (13): IGFBP5, JAK2, MYH6, NPPA, PIK3R1, PLCE1, POSTN, SFRP1, SMOC2, SNCA, SOCS2, TNNT1, UCHL1

Column: Table_2.XLSX-DEGs1-ST8SIA5
Caption: Click here for additional data file
Genes (202): ACE2, ADAP2, ADCY3, APOA1, ARHGAP24, ARK2C, ARPC3, ATF3, ATL3, ATP1A2, ATP2A2, AZIN1, BBS9, BDNF, C1R, CASQ1, CAVIN4, CBX7, CCL2, CCND1, CD209, CD248, CD68, CDC42EP2, CEBPD, CEL, CFD, CGNL1, CHN1, CHST7, CLDND2, CLIC6, CMTM7, COL16A1, COL21A1, COL4A5, COL7A1, CORIN, CPNE4, CSF1R, CTSC, CX3CL1, CXCL2, CYBA, DCLK2, DDAH1, DIO2, DNAJC15, DOCK2, DUSP1, DUSP26, DYRK1B, ENO2, EPB41L3, EXTL1, F13A1, FBXO32, FCGR2A, FCN3, FES, FGF18, FMOD, FNBP4, FOS, FRMD3, FZD2, GABRB1, GCA, GLA, GLDN, GLIPR2, GNA15, GPNMB, GUCA1C, GYS1, HAVCR2, HBEGF, HCST, HEPH, HJV, HSPA2, IER3, IFITM1, IFITM2, IGFBP5, IGSF1, IL13RA1, INPP1, IRX2, IRX6, ISG20, JAK2, KIF5B, KLF2, KLF4, KLHL34, LAPTM5, LCP1, LITAF, LPCAT3, LSAMP, LY96, MAFB, MAGOH, MAP3K8, MAP4, MFN2, MGST1, MID1IP1, MLLT11, MS4A6A, MS4A7, MT1X, MYH6, MYOM1, MYOZ3, NAP1L3, NEDD9, NHERF1, NIBAN1, NKD2, NPPA, OXCT1, PDGFRA, PER3, PIK3IP1, PIK3R1, PIM1, PLAU, PLCE1, PLEK, POLR1E, POSTN, PRICKLE1, PROS1, PRR16, PRRX1, PTPN11, PTPN3, PVR, PWWP3B, RAC2, RASD1, RASL11B, RASSF1, RHOB, RNF103, RPN2, S100A10, S100A13, S1PR3, SAP18, SCN2B, SCRN1, SERPINH1, SFRP1, SH3GL2, SLA, SLC16A3, SLC1A5, SLC2A3, SLC9D1, SLITRK4, SMOC2, SMTNL2, SNCA, SOCS2, SORBS1, SORBS2, SPOCK1, SPTBN1, SRGN, ST8SIA2, STXBP6, SVIL, SYNPO2L, TAP1, TCF21, TIPE3, TLL2, TMEM74, TMSB10, TMT1B, TNFRSF1B, TNMD, TNNT1, TPD52L1, TPM3, TRAK2, TSC22D1, TUBA3E, TYRP1, UCHL1, USP46, VAMP8, VGLL2, XPO4, YPEL1, YPEL2, ZBTB47, ZFP36, ZNF536

Column: Table_2.XLSX-DEGs2-PLCE1
Caption: Click here for additional data file
Genes (199): ABCG2, ABHD18, ABI3BP, ADAMTS9, ADGRL3, AEBP1, AIF1L, ALDH4A1, AMD1, ANP32A, ANTXR1, APOA1, APOBEC2, AQP3, ARHGAP1, ARHGAP24, ARRDC3, ATP1B3, ATP2A2, ATRNL1, AZIN1, BEX1, BTG2, C10orf71, C16orf89, C1QTNF1, C1orf105, C21orf91, C5orf46, CADPS2, CCDC167, CCDC3, CCL21, CCL5, CCN2, CCND1, CCND2, CD14, CD163, CHL1, CLU, COL14A1, COLGALT2, COLQ, CORIN, CPE, CPED1, CRYM, CSRP2, CTSC, CTSK, DGKG, DHRS7C, DPT, DSEL, DYNC1LI2, EBP, ECM2, EDIL3, EGR1, ELOC, ENAM, EPHA3, EPHA7, ETNPPL, ETV1, EXOC6B, FCN3, FGF1, FIBIN, FMOD, FPR1, FREM1, FRZB, FSD1L, GABPB2, GABRA4, GLT8D2, GRB14, GSN, GTF3A, GUCA1C, H2BC5, HAS2, HBB, HEPH, HMGN2, HSPA2, HSPB6, IER3IP1, IFIT2, IGFBP5, IL1R2, IL1RAPL1, IL33R, INSYN1, ISLR, ITGBL1, ITIH5, JAK2, KCNN3, KIF13A, KLHL13, LDHA, LMTK2, LPCAT3, LRRC1, LTBP2, LTBP4, LUM, MAP2, MFAP4, MME, MSR1, MSS51, MTURN, MYEF2, MYH10, MYH11, MYH6, NAMPT, NAP1L3, NBEAL1, NCEH1, NEB, NHSL1, NPPA, NPR3, NRK, NT5E, OCIAD2, ODC1, OMD, OSMR, P3H2, PDE1A, PDE5A, PDGFD, PENK, PHLDA1, PI16, PIK3R1, PLEKHH2, PLIN2, PLP2, PLSCR4, PLXDC2, PNP, PODN, POSTN, PPDPF, PPP1R10, PPP1R15A, PROS1, PRRC2B, PTDSS1, PTN, PWWP3B, R3HDM2, RARRES1, RBP1, RGS4, RNASE2, RXRG, SAMD12, SAMD9L, SAT1, SCRN1, SEMA5A, SERPINA3, SERPINI1, SESN3, SFRP1, SFRP4, SGPP2, SLC16A9, SLC25A27, SLIT2, SMOC2, SNCA, SOCS2, SSR3, STAT3, SULF1, SVIL, THBS4, TMEM70, TMEM71, TNNI1, TNNT1, TOGARAM2, TRUB1, TTLL7, TUBA1C, TUBB4B, UCHL1, YPEL2, ZDHHC9, ZMAT1

Column: Table_2.XLSX-DEGs3-PLCE1
Caption: Click here for additional data file
Genes (31): APOA1, ARHGAP24, ATP2A2, AZIN1, CCND1, CORIN, CTSC, FCN3, FMOD, GUCA1C, HEPH, HSPA2, IGFBP5, JAK2, LPCAT3, MYH6, NAP1L3, NPPA, PIK3R1, POSTN, PROS1, PWWP3B, SCRN1, SFRP1, SMOC2, SNCA, SOCS2, SVIL, TNNT1, UCHL1, YPEL2

Column: Table_2.XLSX-DEGs4-TPM3
Caption: Click here for additional data file
Genes (170): ACE2, ADAP2, ADCY3, ARK2C, ARPC3, ATF3, ATL3, ATP1A2, BBS9, BDNF, C1R, CASQ1, CAVIN4, CBX7, CCL2, CD209, CD248, CD68, CDC42EP2, CEBPD, CEL, CFD, CGNL1, CHN1, CHST7, CLDND2, CLIC6, CMTM7, COL16A1, COL21A1, COL4A5, COL7A1, CPNE4, CSF1R, CX3CL1, CXCL2, CYBA, DCLK2, DDAH1, DIO2, DNAJC15, DOCK2, DUSP1, DUSP26, DYRK1B, ENO2, EPB41L3, EXTL1, F13A1, FBXO32, FCGR2A, FES, FGF18, FNBP4, FOS, FRMD3, FZD2, GABRB1, GCA, GLA, GLDN, GLIPR2, GNA15, GPNMB, GYS1, HAVCR2, HBEGF, HCST, HJV, IER3, IFITM1, IFITM2, IGSF1, IL13RA1, INPP1, IRX2, IRX6, ISG20, KIF5B, KLF2, KLF4, KLHL34, LAPTM5, LCP1, LITAF, LSAMP, LY96, MAFB, MAGOH, MAP3K8, MAP4, MFN2, MGST1, MID1IP1, MLLT11, MS4A6A, MS4A7, MT1X, MYOM1, MYOZ3, NEDD9, NHERF1, NIBAN1, NKD2, OXCT1, PDGFRA, PER3, PIK3IP1, PIM1, PLAU, PLEK, POLR1E, PRICKLE1, PRR16, PRRX1, PTPN11, PTPN3, PVR, RAC2, RASD1, RASL11B, RASSF1, RHOB, RNF103, RPN2, S100A10, S100A13, S1PR3, SAP18, SCN2B, SERPINH1, SH3GL2, SLA, SLC16A3, SLC1A5, SLC2A3, SLC9D1, SLITRK4, SMTNL2, SORBS1, SORBS2, SPOCK1, SPTBN1, SRGN, ST8SIA2, ST8SIA5, STXBP6, SYNPO2L, TAP1, TCF21, TIPE3, TLL2, TMEM74, TMSB10, TMT1B, TNFRSF1B, TNMD, TPD52L1, TRAK2, TSC22D1, TUBA3E, TYRP1, USP46, VAMP8, VGLL2, XPO4, YPEL1, ZBTB47, ZFP36, ZNF536

Column: Table_2.XLSX-DEGs5-PI16
Caption: Click here for additional data file
Genes (167): ABCG2, ABHD18, ABI3BP, ADAMTS9, ADGRL3, AEBP1, AIF1L, ALDH4A1, AMD1, ANP32A, ANTXR1, APOBEC2, AQP3, ARHGAP1, ARRDC3, ATP1B3, ATRNL1, BEX1, BTG2, C10orf71, C16orf89, C1QTNF1, C1orf105, C21orf91, C5orf46, CADPS2, CCDC167, CCDC3, CCL21, CCL5, CCN2, CCND2, CD14, CD163, CHL1, CLU, COL14A1, COLGALT2, COLQ, CPE, CPED1, CRYM, CSRP2, CTSK, DGKG, DHRS7C, DPT, DSEL, DYNC1LI2, EBP, ECM2, EDIL3, EGR1, ELOC, ENAM, EPHA3, EPHA7, ETNPPL, ETV1, EXOC6B, FGF1, FIBIN, FPR1, FREM1, FRZB, FSD1L, GABPB2, GABRA4, GLT8D2, GRB14, GSN, GTF3A, H2BC5, HAS2, HBB, HMGN2, HSPB6, IER3IP1, IFIT2, IL1R2, IL1RAPL1, IL33R, INSYN1, ISLR, ITGBL1, ITIH5, KCNN3, KIF13A, KLHL13, LDHA, LMTK2, LRRC1, LTBP2, LTBP4, LUM, MAP2, MFAP4, MME, MSR1, MSS51, MTURN, MYEF2, MYH10, MYH11, NAMPT, NBEAL1, NCEH1, NEB, NHSL1, NPR3, NRK, NT5E, OCIAD2, ODC1, OMD, OSMR, P3H2, PDE1A, PDE5A, PDGFD, PENK, PHLDA1, PLEKHH2, PLIN2, PLP2, PLSCR4, PLXDC2, PNP, PODN, PPDPF, PPP1R10, PPP1R15A, PRRC2B, PTDSS1, PTN, R3HDM2, RARRES1, RBP1, RGS4, RNASE2, RXRG, SAMD12, SAMD9L, SAT1, SEMA5A, SERPINA3, SERPINI1, SESN3, SFRP4, SGPP2, SLC16A9, SLC25A27, SLIT2, SSR3, STAT3, SULF1, THBS4, TMEM70, TMEM71, TNNI1, TOGARAM2, TRUB1, TTLL7, TUBA1C, TUBB4B, ZDHHC9, ZMAT1

Column: fcvm-09-824756.nxml--Unnamed_0; fcvm-09-824756.nxml--Unnamed_3
Caption: hub genes. The top 5 genes screened by these 5 algorithms are listed in **Table 2**  The top 5 hub genes as ranked in cytoHubbaJAK2FMODSMOC2POSTNIGFBP5
Genes (5): FMOD, IGFBP5, JAK2, MYH6, POSTN

Column: fcvm-09-824756.nxml--Unnamed_1
Caption: hub genes. The top 5 genes screened by these 5 algorithms are listed in **Table 2**  The top 5 hub genes as ranked in cytoHubbaJAK2FMODSMOC2POSTNIGFBP5
Genes (5): CCND1, FMOD, IGFBP5, PIK3R1, POSTN

Column: fcvm-09-824756.nxml--Unnamed_2
Caption: hub genes. The top 5 genes screened by these 5 algorithms are listed in **Table 2**  The top 5 hub genes as ranked in cytoHubbaJAK2FMODSMOC2POSTNIGFBP5
Genes (5): ATP2A2, FMOD, IGFBP5, JAK2, POSTN

Column: fcvm-09-824756.nxml--Unnamed_4
Caption: hub genes. The top 5 genes screened by these 5 algorithms are listed in **Table 2**  The top 5 hub genes as ranked in cytoHubbaJAK2FMODSMOC2POSTNIGFBP5
Genes (5): FMOD, IGFBP5, JAK2, POSTN, SMOC2
